Gene lists read by software from the paper's tables and supplementary files (Rummagene). Names were converted to human gene symbols, whatever the organism studied; row order is not kept.

Genes (22): CSRP1 APOD SERPIND1 CALR HSPA2 ANXA6 PSMD3 TYMP DES TFRC HGF SDC2 AHNAK ILK TINAGL1 PLA2G2A OGN C3 NR2F6 S100A11 PDIA3 A2M
Column: 8866730.f1.docx-0-Gene_name
Caption: Supplementary 1: the differences in the protein levels of IAGs between MIBC samples and normal samples  Click here for additional data file

Paper: PMC7785346
